Gene lists read by software from the paper's tables and supplementary files (Rummagene). Names were converted to human gene symbols, whatever the organism studied; row order is not kept.

Genes (5): IL4, IL17A, IL2, IL6, IL10
Column: diagnostics-15-00959.nxml-Table_2-Cytokine_pg_mL

Paper: PMC12026356
